Gene lists read by software from the paper's tables and supplementary files (Rummagene). Names were converted to human gene symbols, whatever the organism studied; row order is not kept.

Genes (74): ZWINT, CCDC77, RRM2, DCLRE1B, FKBP5, PDE10A, DENND5B, NR2F2, DBNDD2, ADORA1, CIP2A, DCLRE1A, RUMY2, ZNF738, FGD1, UNG, ZNF703, ARL13B, ZNF799, TRIM54, CEP19, EFNB2, SF3B2, BUB1, TTC7A, MYH10, DSCC1, NUSAP1, ADAP1, ZNF700, TCHP, CDC20, GNAZ, ZNF670, RFC1, CENPO, GLCE, DTL, HIP1, RFC5, CDC42EP1, FOXRED2, SIRPB1, THAP7, IMPA2, HSPA14, ARID5A, WDR53, SALL1, PASK, SET, SPIRE2, WT1, SLC66A1, VCAM1, XRCC3, PIP4K2A, DYNLL2, SLBP, DNA2, NHSL3, HEY1, SMARCA5, NUF2, BRCA2, ZDHHC14, ID4, CDCA7L, ANP32E, DOP1B, CDCA5, TFAP2A, RAD21, SPTBN1
Column: oncotarget-09-20323-s002.docx-0-MYCN_High_and_p53_High_Downregulated_genes
Caption: and high expression of p53-repressed genes strongly correlated with worse overall survival (Figure 5B, **Supplementary Table 2**)

Genes (35): ARSG, PLCXD2, PGPEP1, EBI3, RETSAT, SYT1, RAB1A, STXBP3, RCL1, EPS8L2, ARHGEF3, ACER2, MED23, ZNF383, PPM1D, DNAJC16, STX12, PTPN22, YPEL5, AMZ2, FCHO2, TSKU, REEP2, TSSK3, ZNF561, DRAM1, MAFK, DGKA, CSF1, XPR1, CPE, MIB2, SSPN, LSP1, TMEM87B
Column: oncotarget-09-20323-s002.docx-1-MYCN_High_and_p53_High_Upregulated_genes
Caption: and high expression of p53-repressed genes strongly correlated with worse overall survival (Figure 5B, **Supplementary Table 2**)

Paper: PMC5945521
